Paper: PMC8600865
Source: Rummagene, which extracts columns of genes from supplementary tables. Genes are given as human symbols even where the study used another organism, and not in the table's order.

Column: 13014_2021_1951_MOESM6_ESM.xlsx-METABRIC-Type_I
Caption: Additional file **6**  Additional file 6. Table S4: RS genes of BRCA, HNSC, STAD and METABRIC data sets
Genes (13): ALK, CD28, CD3E, CD4, HIF1A, IFNG, LCK, MAP2K2, NFKBIA, PIK3CB, PIK3R2, PIK3R3, RASGRP1

Column: 13014_2021_1951_MOESM6_ESM.xlsx-METABRIC-Type_II
Caption: Additional file **6**  Additional file 6. Table S4: RS genes of BRCA, HNSC, STAD and METABRIC data sets
Genes (11): IKBKB, JAK2, LAT, NFATC3, PIK3R1, PRKCQ, PTEN, PTPN11, TLR2, TRAF6, ZAP70

Column: 13014_2021_1951_MOESM6_ESM.xlsx-BRCA-Type_I
Caption: Additional file **6**  Additional file 6. Table S4: RS genes of BRCA, HNSC, STAD and METABRIC data sets
Genes (7): HRAS, IKBKG, MAP2K2, MYD88, RASGRP1, TLR9, TRAF6

Column: 13014_2021_1951_MOESM6_ESM.xlsx-BRCA-Type_II
Caption: Additional file **6**  Additional file 6. Table S4: RS genes of BRCA, HNSC, STAD and METABRIC data sets
Genes (17): CD247, CD274, CD3D, CD3G, IFNG, LAT, LCK, NFATC1, NFKBIA, NFKBIE, PDCD1, PIK3CD, PTPN11, PTPN6, STAT1, TIRAP, ZAP70

Column: 13014_2021_1951_MOESM6_ESM.xlsx-HNSC-Type_I
Caption: Additional file **6**  Additional file 6. Table S4: RS genes of BRCA, HNSC, STAD and METABRIC data sets
Genes (13): BATF, CD3D, CD4, EGF, EGFR, HIF1A, IKBKB, KRAS, MAP2K6, NFATC1, NFATC2, PIK3CA, PIK3CB

Column: 13014_2021_1951_MOESM6_ESM.xlsx-HNSC-Type_II
Caption: Additional file **6**  Additional file 6. Table S4: RS genes of BRCA, HNSC, STAD and METABRIC data sets
Genes (7): LAT, MAP3K3, MYD88, PTEN, TIRAP, TLR4, TLR9

Column: 13014_2021_1951_MOESM6_ESM.xlsx-HNSC-Type_I_1
Caption: Additional file **6**  Additional file 6. Table S4: RS genes of BRCA, HNSC, STAD and METABRIC data sets
Genes (6): ACTN1, CORO1A, HCLS1, HTRA1, LAPTM5, MYB

Column: 13014_2021_1951_MOESM6_ESM.xlsx-HNSC-Type_II_1
Caption: Additional file **6**  Additional file 6. Table S4: RS genes of BRCA, HNSC, STAD and METABRIC data sets
Genes (5): CCND1, IRAG2, PIR, PTPRC, TWF1

Column: 13014_2021_1951_MOESM6_ESM.xlsx-STAD-Type_I
Caption: Additional file **6**  Additional file 6. Table S4: RS genes of BRCA, HNSC, STAD and METABRIC data sets
Genes (15): CD247, CD3D, CD3G, CD4, EGFR, IFNG, JAK2, LCK, MAP3K3, MTOR, PDCD1, PIK3CA, PIK3CD, PIK3R3, ZAP70

Column: 13014_2021_1951_MOESM6_ESM.xlsx-STAD-Type_II
Caption: Additional file **6**  Additional file 6. Table S4: RS genes of BRCA, HNSC, STAD and METABRIC data sets
Genes (10): ALK, EGF, FOS, IFNGR1, JUN, MAPK3, NFATC1, NFKBIA, PIK3R2, STAT3

Column: 13014_2021_1951_MOESM6_ESM.xlsx-STAD-Type_I_1
Caption: Additional file **6**  Additional file 6. Table S4: RS genes of BRCA, HNSC, STAD and METABRIC data sets
Genes (12): ANXA5, CAPNS1, CD63, HCLS1, HTRA1, IRAG2, ITGB5, PKM, PTPRC, RAB13, SCRN1, SQSTM1

Column: 13014_2021_1951_MOESM3_ESM.xlsx-PD-1_genes-ID
Caption: We obtained a total of 7**3**  Additional file 3. Table S1: 73 genes in “PD-L1 expression and PD-1 checkpoint pathway in cancer”
Genes (39): AKT1, BATF, CD28, CD3D, CD3E, CD3G, CD4, CSNK2B, EGF, EML4, FOS, HIF1A, HRAS, IFNG, IFNGR2, JAK1, JAK2, JUN, LAT, LCK, MYD88, NFKB1, NFKBIA, NFKBIB, NFKBIE, NRAS, PLCG1, PRKCQ, PTEN, PTPN11, RAF1, RASGRP1, RELA, STAT1, STAT3, TICAM1, TIRAP, TRAF6, ZAP70
